Gene lists read by software from the paper's tables and supplementary files (Rummagene). Names were converted to human gene symbols, whatever the organism studied; row order is not kept.

Genes (16): EOMES, GATA3, CDX2, SOX2, PRAME, ELF5, PLAA, TEAD4, KRT7, MMP2, ACTB, CD9, TFAP2C, HLA-G, SOX17, GAPDH
Column: 428_2023_Article_3698.nxml-Table_2-Gene

Genes (7): GATA3, SALL4, FOXA2, PDPN, SOX2, GPC3, SOX17
Column: 428_2023_Article_3698.nxml-Table_3-Antibodies

Paper: PMC11271319
